Paper: PMC8346375
Gene lists read by software from the paper's tables and supplementary files (Rummagene). Names were converted to human gene symbols, whatever the organism studied; row order is not kept.

Column: OSP4-7-441-s001.docx-0-Gene
Caption: HTR2B, HTR2C, HTR3A, and HTR3B were assessed using the Illumina GoldenGate assay (see Table **S1**)  Supporting Information 1  Click here for additional data file
Genes (10): HTR3B, HTR2C, HTR2B, HTR2A, HTR1B, TPH1, HTR3A, SLC6A4, TPH2, HTR1A
